Paper: PMC11762410
Gene lists read by software from the paper's tables and supplementary files (Rummagene). Names were converted to human gene symbols, whatever the organism studied; row order is not kept.

Column: 10038_2024_1301_MOESM1_ESM.pdf-0-Unnamed_1
Genes (11): FAM111A, OTOP2, CRYBG2, DMXL1, MS4A4E, MIS18BP1, PACSIN3, OTOP3, SYNPO, ACCS, COBL

Column: 10038_2024_1301_MOESM1_ESM.pdf-3-Unnamed_3
Genes (7): LRP5, PTDSS1, MTAP, LIFR, TGFB1, FAM111A, SETBP1
